Source: Rummagene, which extracts columns of genes from supplementary tables. Genes are given as human symbols even where the study used another organism, and not in the table's order.

Genes (19): CYBB IFNG IFNGR1 IFNGR2 IKBKG IL12B IL12RB1 IL12RB2 IL23R IRF8 ISG15 JAK1 PDCD1 RORC SPPL2A STAT1 TBX21 TYK2 ZNFX1
Column: v1.xml-Table_1-Gene

Paper: PMC9172628
